Source: Rummagene, which extracts columns of genes from supplementary tables. Genes are given as human symbols even where the study used another organism, and not in the table's order.

Genes (2051): HNRNPF AKR1C3 MMP19 DPYSL2 CTTNBP2NL OTUD1 CXCR4 LYZ PAQR5 COTL1 HCLS1 BACC1 APH1B HNRNPLL ASCL2 DEK PSMB9 SNX6 LSP1 PTGS1 PROS1 LYL1 DCSTAMP SEPTIN9 PSTPIP2 TOMM20 HM13 HPS3 CAMSAP2 CIRSR NRAS MCL1 OTOA NADK PDE4B SEPHS2 LAP3 CPQ RPLP1 ZNF331 HSP90AB1 INF2 SERPINA1 SLC1A4 CHCHD6 CXCL3 RAB1A PLBD1 PLEK2 GADD45G MEF2C CD59 LRRC59 NAP1L1 CST6 TLCD2 DELE1 DDX3X CRYL1 DIAPH1 LPP LGMN NAMPT SERINC5 CCDC88A TANK EPS8 CYBB SMCO4 HLA-DOA SPRY1 MKNK1 AKR1A1 PLEKHA7 MSR1 TGM2 PLPP5 ARHGAP21 RDX ADCY7 AIDA H2AC20 SLCO2B1 FHL1 RB1 KLHL5 SLC16A10 PAG1 SURF4 PHLDA2 N4BP1 FCHSD2 FKBP4 GNPTAB EML4 STAT5A PURA LIPA EIF3A CBLB CALHM6 PHLDA1 FPR1 RNF7 APIP FUS TPM3 VEGFA UACA OPTN DOCK4 CCR1 NAGK SDC2 RUNX3 AOAH CYP51A1 CDC42BPB CRTAP SH3BP5 SLC35F6 HMOX1 CEP170 AFDN SRGAP1 DNAJC7 PCYOX1 RBM47 FHL3 RASGEF1B CTSH MPEG1 ITGB8 SEPTIN11 ATP6V1C1 WTAP DUSP1 SUCNR1 GPATCH2L DERL2 GSDME SUSD1 SLC29A1 RPS28 EMP1 TLR3 ATP6V1D OSCAR TFEB AIFM2 ARL14EP MT-ND1 GLUD1 GLIPR2 LAMP1 TAF1D ADIPOR1 RSRP1 CREM PRUNE2 PTPRJ ALDH2 PHLDA3 SERPINB9 BASP1 HPSE ADAP2 SEC61A1 FPR2 IL18 FGD6 THBD ZMYM2 NDRG1 BHLHE41 DDIT3 EPS15 MSANTD3 H1-10 NOPCHAP1 FAM89A NRP2 MAT2A SLC11A1 GPX7 PDE8A HSPA8 CD300A CCDC43 UBE2Z ITGAM R3HDM4 TP53BP2 RPS8 NCKAP1L BTBD1 RPL35A NR3C1 PRDM1 ARF6 PEA15 NUPR1 RANBP2 ADA2 NRP1 RPS15A PLEKHB2 LPAR6 NOP10 MCEMP1 RHOBTB3 DUSP6 TNFRSF12A RPS2 BCL2A1 GAS2L3 RPL29 ATP6V1F SGPL1 STXBP2 ITGB2 TNFAIP3 DHRS7 HOXB6 NFIC HLA-DQA1 EZR DDX60L RNASE1 METTL9 TSTD1 STK4 IFNGR1 KIAA0930 RNF213 RPS17 NACA LCP2 RNF144B SIPA1L1 FDX1 SLC46A1 SLC68A1 ZFHX3 MARCKS INSIG1 CCR2 SLC1A3 DAPK1 ALOX5 CD82 DNAJB9 QKI SRPRB CA2 PREX1 MLLT6 HNRNPA1 SESN1 PDLIM1 RPL13A CEBPG TMEM65 EEF2 TRIM47 FCGR2A SYF2 CHID1 NAGA SRGN NSFL1C FCN1 TXNDC5 NPC1 ABHD5 MYB KPNB1 RPL28 MSMO1 ETS2 SLC39A8 WARS1 RCSD1 NUMB FAM91A1 NUDT3 FAM162A RAD51AP1 REL CRIP1 POLR2L IL18BP TCIRG1 LILRB4 RPL31 SAR1A DOP1B MARCO ACP5 GNB4 ILK DST SELENOP MAX MTSS1 SELENON CLEC2B RAB20 CCL23 BCL2 IKBIP C1QA DAZAP1 MAMDC2 FNBP1 P2RY13 ACO1 LGALS3BP TMEM109 APOL6 PRKACB CYB5R3 JAK2 ARHGAP45 GSAP DECR1 FYN SPARC SMAP2 ZC3HAV1 LGALS2 PNKD PNRC2 ST8SIA4 RUFY3 GRN RASSF4 XPOT SMARCA2 RALA IDS NFIA TSPO ATP6V1H CEBPD PHACTR1 TCN2 HLA-DQB2 GLUL ELOC LYSMD2 SEPTIN10 TPD52L2 SEC13 FN1 NSMAF GPR137B CYSLTR1 ATF5 USP12 DPYD ANKH RPS6 LRRC8C MBOAT7 ETV5 SCCPDH H2AZ2 VGLL4 SLC7A8 PPIB TBC1D10C APOBEC3G DNPH1 PTPRO RHOB PTBP3 FAM107B AP1S2 FFAR4 SDF2L1 SKIL CHMP4B PTPN1 IGFLR1 IQGAP2 PLXNA1 MX1 MTCH2 LRP12 FGR NFE2L2 PLGRKT HAVCR2 RHOQ S100P FXYD5 INPP5D SPINT1 VASH1 THBS1 DENND3 PTGER2 ALOX5AP SEC24D CXCL10 SERINC2 TAP1 RMDN3 STX6 TCF12 RASSF5 TBC1D2B MIDN PTPRE CD302 IARS1 OTULINL KAT6A SEMA4D RPS14 GPR183 BACH1 SLC40A1 PKIB SCO2 LIMD2 RIT1 HBEGF HGSNAT LXN HSP90B1 CFD SPOCD1 TM6SF1 STAT2 DHCR24 EIF2AK4 RBP4 PALM2AKAP2 ACOT7 TNIP1 CYP1B1 S1PR4 PPIC LBR CD44 PLAUR CYP2S1 CD276 SDSL CSF2RB SMPDL3A ZMYND11 METTL1 CD83 ARHGEF40 CD300E PTPRC AKAP13 ST6GAL1 CYRIB DSE ARID5A STK24 VCAN MICAL2 AGPS IER5L PHACTR2 ZNF791 CMTM3 TPP1 HSPA5 PACSIN2 NAPA AP2A2 SCN9A GALM IFI16 RPL19 HLA-A GBA1 IL6ST CD4 NOAZFP CYBRD1 IFNGR2 SEMA3C TDP2 SERTAD2 CSGALNACT2 MGLL DSC2 PLEKHO2 NECTIN2 CAPG CLIC2 BTG1 EIF3D SFPQ ACTR3 GIMAP7 PLEC PRXL2A SDCBP FXYD6 RPL7A TNFRSF14 HNRNPA2B1 SINHCAF RPL8 DYNLT1 ACSL4 CD180 SLC20A1 GSN CDCP1 ABCG2 CLEC4A SMS MACF1 SNX9 ZNF385A PALD1 EPSTI1 EIF3H SLC43A2 ID2 NPC2 SERPINF1 IFIH1 ITGA4 RNASE6 OAT RPL9 RPSA APOE CYB5R1 ADAM19 RAPGEF2 TNS1 IRF2 TLR8 TBC1D14 PLEKHO1 RAB27A G3BP1 TNFSF13B CH25H EREG FPR3 STX7 ARHGAP31 PLEKHA2 RPS18 RPS24 HTRA4 ARHGAP25 HMGN2 PIM1 GAB3 CTSZ STK17B RPL23 HLA-E RTN1 SPAG9 IRAK1 EVI2A TLR7 SMURF2 POU2F2 LHFPL2 RIPOR2 APOBR C1orf162 CXCL2 MAGT1 PLPP3 HERC5 AGPAT4 PRKCB CLEC10A PYCARD C2 HDAC2 TUBB METRNL MAPRE2 ATP6AP2 LILRA2 SRSF2 ARPIN PPP1R18 FGL2 KYNU FNDC3B RGL1 EEF1A1 RNF141 MACC1 NR4A3 ARHGAP5 TCEA1 TOMM5 SDCCAG8 USP3 SNX29 SLC36A1 DPP9 SERPINB1 TACC1 IMPDH2 MT-ATP8 SQSTM1 RBM4 CR1 UBB YARS1 DBP B4GALT5 RPL27 TNFRSF1A RPL7 TNS3 PFKP GPX3 ALAS1 ADAM8 RASGRP2 MT-ND5 AKAP11 IFI27 IFIT1 NUCB2 ISG15 CHML RELT GAL3ST4 HIPK3 RPS9 TNIK CD109 PARP1 NMB PDGFD ATP1A1 HS3ST1 MGST3 ATF4 DNASE1L1 UBALD2 KDM6B NFKBID CCL4L2 UGCG ATRX KCTD12 MOB3B HNRNPH1 ALCAM TRAPPC2L C3AR1 FILIP1L KLF2 VAMP5 TMEM33 JARID2 TRAM1 BTG2 PDGFB VSIR CAPN2 HPGDS RPS4Y1 ANKRD29 TIMM17A NME1 SLC27A1 COLGALT1 NUP214 RELL1 EEF1G MAP2K3 SRSF3 IRF8 GYPC PLEK MCUB TFEC C1QB FYB1 HDDC2 HLA-DRB1 BLOC1S6 DCPH1 PPARG BCL2L11 NIBAN2 POLR1D CD209 CCSAP PDE4DIP ALDH1A1 TMEM208 EPB41L2 TPM4 PDIA3 SPCS2 HPGD GLRX XRN1 TLR5 TLR2 CBX3 RPS27A MFHAS1 CDC37 COLEC12 MT-CYB SCGB1A1 TALDO1 LRRK2 SCLT1 RARRES1 RPS4X CDC42EP3 OSM TMOD2 PLBD2 EIF2S2 LILRB3 SEC11A WWP1 CCDC186 PITPNA SLC38A2 SSR4 LDHB PRELID1 SMPD1 RPL22L1 SSR3 GNPDA1 ARL6IP5 NKIRAS2 ANKRD28 SNX24 ATP1B1 LACTB PRSS36 PLD3 PFKFB3 PSMA3 FAH MYOF ATG3 KLHL6 CALU NFKB1 CCRL2 CCL13 JUND PKD2L1 SAMD9 EAF1 BST1 IFITM3 USP53 NDFIP1 CD52 CISD2 CPD GOLGA4 PRCP MOB1A STAC3 TCF7L2 MME XBP1 IL15 DDAH2 SUSD6 CSF1R DOK2 FNIP1 ELK3 SLFN11 RPL18A ARHGEF28 UBE2D1 RAPH1 DSTN PLA2G7 EEF1D CKLF SETDB2 RILPL2 CAPNS1 A1BG SLC66A3 LYPLAL1 IL1RN GIMAP6 TXN RPL4 RPS7 MAFB CDK6 ARF4 LILRB1 IL10RB RPS10 RRM2B PTMA PMEPA1 NBN DENND1B SCPEP1 SPPL2A SLC5A3 FUBP1 SLC38A6 TRIM56 SMIM3 FMN1 CORO1A DRAM1 SGSH TUBA1A NUB1 MNDA QPCT ACTN1 CD86 IFITM10 VMO1 SERPING1 BLVRB OAS3 PRKAR1A TUT4 TAGLN2 ARID5B MAN1A1 GTF2H3 CTSB DNAJC25 BCAT1 PNPLA6 NOP53 ATP2B4 OST4 CCL3 MDM4 OLR1 NLN USP9Y SMCHD1 SEMA4A RPLP2 IGSF21 MRAS SUB1 NDUFS6 SHMT2 GASK1B TMEM87B CCDC167 HNRNPM ZFP36L2 CES1 ID3 CCL2 PDIA4 RPL36A BCL2L1 OAZ2 PECAM1 TNFRSF1B SMG1 PSMA7 ZMIZ1 TOR3A RBM25 S1PR2 ITPRIPL2 DAB2 CKAP4 NRIP1 DHRS9 RPL10A RPL21 ARHGAP24 STAG2 VAMP2 TUBB4B BST2 NAGLU DNAJB11 TNFAIP2 NR1H3 CD63 LYN JUNB PPP3CA CYB561A3 TFRC AQP3 GIMAP4 NPM1 EMC3 EIF4EBP1 MTDH SP100 PROCR HLA-DPA1 ARGLU1 STRN3 MAP3K5 RAB13 TPM1 CTSS CPED1 CD2AP NCF2 TXNRD1 HEXA RPS6KA2 MLPH IFI6 MIF FARP1 GAPT CD84 MMP9 EVA1B SLFN5 XPC RPS13 RPL13 HMGA1 SGTB PTGES3 TMEM123 DBI FTL TENT2 GBP1 PCBD1 LY96 RPS16 ERBIN HSPA13 ZNF22 FAM133B HLA-DQB1 ATG7 IFRD1 UPP1 HCAR2 C1orf54 SLC30A1 IFI44L SNN ORAI2 RPS3 RPL38 CD69 NPL ITPR1 PCBP1 EPB41L3 CIAO2A TIMP2 FLOT1 CAMKK2 MARCKSL1 TPD52 RPL3 PER3 ATM CREB5 RPL24 KHDRBS1 FEM1B ANXA2 ANXA5 VWA5A ABCA1 SRSF7 GPA33 EEF1B2 BID GK CDS2 IAH1 MS4A7 ZFP36L1 ARHGAP18 MAF RPL12 ACSL3 FRMD4B CD55 GNAS SGK1 CLIC4 PLAC8 BMP2K RPL14 SLC15A4 ANPEP LIMS1 IL7R RGS1 PCOLCE2 SOAT1 CD68 HAMP EIF4G2 ANKRD10 CTSL AXL CSF3R RETN FMNL2 ITGAX FBP1 WIPI1 DENND4C ANP32B FBL CRELD2 TMEM176B FAM20C RAB42 CYRIA ANTXR2 SNTB1 SLC15A3 MOB1B ORAI1 CLTC MMP14 CSNK1A1 CTSD TNFSF10 GM2A ANXA11 RPL30 RPL10 DDI2 ZFYVE16 ADAMDEC1 UBE2W CDKN1A SAMD4A JAKMIP2 OSBPL3 ARL4C NFKBIE TASL C9orf72 ATP6V1B2 ANXA1 CD93 PTPN2 DNAJC5 SLC24A4 SLC7A1 RAB10 P2RY1 PPA1 ARAP2 SLC35B1 POLR2J3 FKBP5 TMEM70 PRNP ETV3 RPS25 CREBL2 ACOT13 TREM2 C6orf62 HNRNPA3 ATP6V0D1 FLVCR2 CXXC5 APAF1 TLE3 AKAP5 HIVEP3 STT3A MT-ND2 GPR65 RPL11 CD99 COXFA4L3 CYTH1 HSD17B14 KLF10 SEC61G TCEAL3 WDR26 MYCBP2 ETHE1 PLXNB2 NCLN NIN TMEM138 PSD3 IER2 ZNF33A DEF6 SHOC2 LMNB1 HRH2 SLC8B1 S100A4 UNC93B1 CKS1B NR1D2 ARL8B HLA-B SNX2 TMT1A SLC43A3 IL10RA ADTRP BTBD7 ATOX1 ITGAE PPP1R14B SEC11C IL10 MAP3K2 IER3 CYP27A1 ADAM9 FOLR2 CHIT1 FMNL1 SGPP1 TES RPL41 LRPAP1 GPR84 SNX20 ARRDC3 NUP62 TMEM51 FCHO2 MX2 GPAT3 CCR6 MTX1 NDUFB9 MYO1F CDK4 ME1 MT-CO2 ITM2B PPP1CB KLF3 LY6E MT-ND4L CHD2 SLAMF8 RNF13 HSD17B4 IRF1 RHOC F13A1 PLK3 IL3RA ABCD1 RNF41 KCNMA1 SLC6A6 TANC2 RALGDS KIF1B IFNAR2 CCDC112 AMPD3 LILRB5 MRC1 LITAF CAND1 GCA DCTN4 DUSP10 PLXDC2 AMDHD2 IRF2BP2 STING1 TRA2A IDH1 TPST2 KDELR2 MYO5A PARP14 GABARAP GCHFR EMP3 NUCKS1 LDLRAD3 MXD1 ROGDI P2RX4 SH3BGRL3 DUSP3 CAMK1 CXCL9 CELF2 CLEC4E ATF3 RNASEH2B GBP4 RPL23A JAK1 ENO1 PRRC2C EIF3E LILRB2 SLC44A1 KIAA0040 PRMT2 RASSF3 PID1 HYOU1 CMTM6 MANF CBX6 SNX8 SATB1 AMIGO2 TNPO1 SLC25A37 MTHFD2 MFSD1 SLC41A2 CANX RACK1 NCOR2 POLK GABARAPL2 DDX21 PLEKHF2 SGMS1 FOS HMGN1 RGS2 ADI1 MCTP1 KDM7A KMT2E RAB32 PMM2 RPN2 IDI1 CALM1 AZI2 AREG SLC29A3 MYL6 HOOK3 PABPC1 CORO2A RPS6KA3 SNRPN CAB39 TRAF3 MGAT1 CLEC12A FAM13A UBASH3B RBPJ GZF1 CTSK BOD1L1 IL2RG AGFG1 VASP CBX5 ME2 HSD17B11 CPM BCL3 GADD45B CHPT1 SOCS3 LY75 NINJ1 GNG10 PPIF ABCG1 GNG12 SEC61B RUNX1 PAPSS2 RPL18 SLC37A2 CDC42SE1 CCR5 CDC42SE2 ARFGAP3 IL1R1 MACROH2A1 GCNT1 PCNX1 NPTN PDXK PXDC1 FABP5 CUL1 TM4SF19 UBL3 H1-4 A2M MS4A6A RCN1 NME4 ABI3 KRT10 STAT1 MALT1 PHC2 SORL1 FLNA TLR1 TMSB4X PLSCR1 TUG1 SCD MAP4K4 UVRAG PDP1 EIF3L ST14 ZBTB38 PIM3 CTNNB1 CD53 LGALS3 EFHD2 GOLT1B S100A8 KRTCAP2 AKAP9 ZEB2 MBNL1 LPGAT1 ATP6V1G1 CSF1 GPD1 AP1B1 RGS10 MORC3 EDEM1 CAMK1D CLDN1 UBE2L6 MFSD12 CPNE2 NFATC2 SDS PLEKHM2 SEC22B FGD4 SOD2 SLC8A1 CCND2 SCAF11 PON2 DCXR RAB31 SLC39A11 CFAP97 MED13L RHBDD2 GPX4 HNRNPD RPS12 NABP1 STAC LIMA1 CXCL5 GBP5 SOD1 PDLIM7 ANKRD11 GPNMB PRDX1 ADAM17 CD47 EPHX1 NRIP3 ITSN1 TSPAN15 ZNF267 GLS OSTC CUX1 PNISR FOXN3 FERRY3 EPAS1 HLA-DPB1 TRMT1 RSL24D1 OGFRL1 RPL37A SERPINB8 FABP4 C1QC NR4A1 CD74 LYAR HLA-DMB EP300 POR PDIA6 CYB5A BLNK LPCAT3 ATP10A ATP8B4 ITGA5 FNDC3A RRAGD DAD1 EPRS1 IGF2R TIMP1 HLA-F RIPK2 RCBTB2 VAT1 KIFC3 TMED2 ITGA6 NIBAN1 CIRBP CCNI NUS1 PNRC1 TMEM236 ETV6 ISCU PIK3CG ARHGEF12 PLAU ANKRD12 S100A9 COMMD6 TMED10 PHTF2 ASPH ADISSP MEF2D JAML PICALM ARL5A PPP2CB LPL ITGAV MEGF9 GSTO1 LPCAT2 CREB3L2 ARHGAP22 EIF2S3 TPT1 EPHB2 HNRNPU AHNAK NFKBIA NUCB1 RPL37 SNAP23 ENPP4 B3GNT2 EIF4A2 JAZF1 NTAN1 NDUFA13 CXCL16 TOB1 RPS27 MT-CO1 RIGI PELI1 RPL39 SPIN1 FUCA1 CRIM1 MXD4 PXK PSMB10 SUZ12 CFLAR IL1RAP PLIN2 SYNE1 M6PR UBC SLC16A6 CD14 PLXNC1 PALLD FCGR3A ST3GAL5 HERPUD1 SERP1 GLDN SPRED1 IL6R AGO2 ADCY3 CPVL TSPAN3 HCST WSB2 WIPF1 EEIG2 RYBP NLRP3 DMXL2 LMO2 CALR NOTCH2 BCAP31 IL13RA1 BAZ1A LTC4S TGFBI TMEM43 KCNN4 GNG11 EEPD1 SOCS2 ATP13A3 APH1A ADSS2 MREG GATM CARD8 DDX5 FCGR2B SLC67A1 ITSN2 VSIG4 PDK4 MYO6 ICAM1 MEF2A CARD16 HSP90AA1 MLXIP GPRIN3 RPS5 HLA-DRB5 YIF1B PTTG1IP CHD4 CD36 VCL SPECC1 VAV3 GPR155 VPS13C HLA-DRA IFI30 MATK RGCC PLAAT3 RSL1D1 FTH1 FAIM FNIP2 APLP2 SGMS2 IGFBP2 CSTB CD40 SGK3 CCL18 ENTPD1 PMP22 HINT1 SVIL SH3KBP1 CAPZB NISCH GNAQ PRDX4 ASAH1 DNMT1 GNA13 BAZ2B RPLP0 BIRC3 TLR4 CCND3 TGFBR2 MOSPD1 CBR1 LAIR1 MPP1 MBNL2 IL4I1 SEPTIN7 RPL35 GIMAP8 RASA1 USP9X HELZ RNF130 CD163 S100B ABI2 HVCN1 ZFP36 EPB41L1 CD9 ANKRD22 MERTK TBC1D2 TTYH3 PARVB HSPA6 AKR1B1 SMIM29 HSD3B7 SESN3 BATF3 IRAG2 ELOVL5 SDC3 YBX3 CARD19 ANXA4 SSR2 ENPP2 RPL22 CLN8 TDRD3 INHBA ATP6V1A HIF1A KAT8 DNAJC5B GDI2 PABPC4 MYDGF TAGAP NCEH1 SLC4A7 TRPV2 NAAA FABP3 IL17RA RELB SYT11 ATP2A2 S100A10 JOSD1 RPS23 TKT ARL4A TAPBP TMEM140 PCED1B FOSB P4HB MCFD2 LTA4H RPL34 ITPR2 KLF6 G0S2 FOLR3 CLEC5A SPINT2 GPATCH11 ITGB5 BZW2 GAS7 RPS29 RPL6 FAM20A NFKBIZ MITD1 TMSB10 TLE5 ACBD3 RBMS1 HP UCP2 IGSF6 FAU TSPAN4 PLP2 HLA-DQA2 SCARB2 SFT2D2 EIF3M NEU1 RBM3 CYTIP YWHAH EVI2B IVNS1ABP LYSET KCTD7 CCDC170 SEC23A EIF4A1 DOCK10 CHD1 PAPSS1 CREG1 LILRA5 IQGAP1 DAZAP2 CSF2RA MINK1 SAP30 S100A13 SERINC1 ASGR1 PPBP RPL17 TUBA1C TCF4 CASP4 ARHGAP26 VMP1 MS4A4A BCL11A MT2A SWAP70 RPS11 PARP12 TSC22D3 H4C3 SELENOM TRIB1 AKIRIN2 IFI44 LMNA MAP3K20 RPS3A ADAM10 FADS1 PLAAT4 ABL2 LGALS1 SNCA ATP1B3 DNAAF9 TRPS1 ATP6V0B NCOA4 ZNF207 RNF145 MGAT4A PDGFC YIPF4 RPL15 PSMB4 RAP2A GPR34 SLC9A7 GNGT2 IFI27L2 CCNL1 IDH2 MT-ND4 SPHK1 RAP2B SIGLEC1 FOSL2 LUC7L3 RPN1 OSBPL11 MGST1 CEBPB VIM RPL26 UBE2J1 OAS1 ARRDC4 CLEC7A TCEAL9 BTF3 CHMP1B HEBP2 NMI TBC1D12 AGRP SCARB1 CALM3 ANKRD44 BLOC1S2 STX3 AQP9 PIK3C2A N4BP2 C8B FGFR1OP2 PSME1 ELL2 ST3GAL6 RPS26 CYTH4 SETD7 ABI1 ISOC2 OSBPL8 PCBP2 MLEC MT-ATP6 EMB CD48 SPP1 RPL5 NOL7 SAMSN1 BOLA3 IFNAR1 CHST11 TRIM22 SOCS6 DENND11 HECA NCF1 TYMP RPL27A SEC14L1 SAT1 RBMS2 RGS18 ZNRF2 DEFB1 CLDN7 PSMA5 GNA12 SLC25A6 RNF19B HLA-DMA HEXB USF2 GAS6 P2RX7 UBXN1 TMA7 CYSTM1 RARA SIGLEC10 ATP6V0C RFTN1 HNRNPK TGFBR1 TWF1 PAK1 SET EIF3J RASSF2 USP16 CYFIP1 DOCK5 ATXN1 SLC7A5 NFAT5 NSRP1 PBX3 TARS1 MSN LYST CD274 CNEP1R1 FOXP1 CNDP2 GNS SDC4 UTRN PGLS PTAFR FGD5 ANXA6 CCDC50 GLMP ZMAT3 SECTM1 SC5D DTNBP1 ACVRL1 CMKLR1 ACKR3 PITHD1 WASHC4 TCEAL4 PSME2 RPS15 IL1B ABCC5 MCRIP2 MBP ATP6V0D2 LACC1 GIMAP5 PSAP B3GNT7 VAC14 RHBDF2 EIF2AK2 ACP2 CREBRF EIF1 MYADM H3-3B TOMM40 TMBIM6 TMEM37 RSAD2 NAIP ATP6V0A1 CTNND1 RPS21 SQLE MPC2 CCDC85B LAPTM5 OLFML2B LAT2 ACOT9 FEZ2 HOMER3 CHI3L1 TMEM38B UBE2Q2 APOC1 EIF4B UQCC5 B3GNT5 CNBP ACSL1 LPAR5 DAAM1 MAPK6 MADD TAF7 GCH1 SIGLEC7 TMEM106A STK38L STARD4 CIITA EDF1 TNFRSF21 GAPDH ATP2B1 ZBTB20 CNRIP1 CTSC CAMK2D CTSA STAB1 PLA2G15 GLA TNFSF14 TNFAIP8 SOCS1 ADGRE5 SAT2 IFITM2 GOLIM4 RASGRP3 DNAJC15 SMAD7 SLC39A10 ACAA2 SPN GBP2 DDX17 ATL3 XAF1 USP15 SENP6 RAPGEF1 APOC2 PTMS NASP NR4A2 ADGRE2 TMEM176A PPT1 FMNL3 PLXND1 RAC2 PRKAG2 TTC39B AHR ACE HLA-C AIF1 NDUFAF8 SLC2A3 ABHD12 WDFY1 TGIF1 RESF1 DUSP2 EXOC5 SLC26A11 SLAMF7 FRMD4A RPL32 PLTP VOPP1 DDIT4 SLC11A2 EVL ARL6IP1 DHRS3 LFNG NFE2L3 NPEPPS HAGHL ARHGAP6 TREM1 NCOA3 KLHDC8B SNX13 BHLHE40 UBA52 RPL36 XIAP ZBTB4 AFF1 TET2 YWHAZ KRAS EIF3F ADCK2 TBXAS1
Column: LSA-2022-01458_TableS5.xls-Table_S5_DEGs_of_monocyte_and_I-gene

Genes (1738): STOM ROCK2 RPS23 KLHL6 VAMP3 CALU YWHAH RPSA ITGB8 NIN TTC3 SERP1 ALDH3A2 PKN2 ATL3 FNBP1 THEMIS2 SMC3 BAG1 TALDO1 CCL18 RNF213 DENND11 REST DNAJC15 OSTF1 DST VAT1 ATP6V0B PUF60 NDUFAB1 SPCS2 ATP5MC3 GNAI2 NDUFB8 SORL1 SLC11A1 NEDD8 MRPL41 GUSB PNRC1 CHCHD2 AP2M1 PGK1 SLC25A5 MBNL1 PRDX5 RSU1 MT-CYB RPS12 SNRPB2 RPS15 UBB SAMHD1 ARL6IP5 RAB14 WASF2 UFD1 RAP2A MIF COX6C RPL5 AIMP1 GNPDA1 MAP3K2 PDIA3 ARPC5 PLGRKT UFC1 SCARB2 VMA21 WDR1 IDI1 NR1H3 PRAM1 IFI27L2 PJA2 ST3GAL1 RBM27 PSMC6 DOCK8 RAB8A CAB39 LPCAT2 NDUFS5 AGPAT2 MT-ND3 NAP1L1 UBASH3B SLC2A3 MNDA MRPL54 ARCN1 HSPD1 SQLE ATP6V1E1 ARPC3 TFEC CTSC GCHFR RXRA PYCARD ATOX1 CD81 PPA1 ABI1 TMED10 SVIL LYPLA1 HNRNPM CLEC2B RTN3 NIPBL NOP56 STAT3 APOL6 TMBIM6 MIS18BP1 ARHGAP30 TUBA1B RBX1 NSD3 MT-ATP8 DNAJC7 BLOC1S1 GTF3A CD33 NCF1 HSPA8 GRHPR MRPL52 MRPL57 PEBP1 GTF2I MOSPD2 DHRS7 HPS5 GPD1 AKR1B1 HNRNPR MRPL40 PLAUR ACP5 NCEH1 RSRC1 GHITM MTPN VMP1 ATP1B3 SMCO4 EVI5 RPL31 MBP GAPVD1 TGFBR1 URI1 MACC1 CCDC90B CXCR4 SDCCAG8 RPL3 ANXA5 PLEC RPL11 PTTG1IP HCK MRPS18C PEPD COXFA4 STAC SLC31A1 PPM1G ZNF593 PSMA5 GALNT1 MRPL21 RAB32 PICALM NEMF KMT2C TAOK3 IQGAP2 RPS29 GLA MRPL35 ENO1 BPTF CBX3 ATP5PF OSBPL8 RPL24 S100A10 PTP4A2 MAPK1 UBE2B ATP6V1H CTSS DENR PDXK SLFN11 USP3 ATP6V0E1 RABAC1 RAN ZFP36L1 BLOC1S2 LCP1 KRAS JTB OSTM1 RPS25 MRPS23 PSMA4 EVL ATP1A1 SIVA1 CDC40 DDAH2 PRPF6 WDR83OS CD44 UQCC2 MGLL RPL18A SNRPE PSMB3 ARPC2 NARS1 SPRED1 COX5A FIBP MT-ND6 EMILIN2 LARS1 SNX17 SMARCA5 SREK1IP1 MAPRE1 ATXN1 LRP1 ATG3 RBM47 UROD C1QB MT-ND2 EEF1G SEPTIN9 ECHDC1 LPGAT1 U2SURP ANXA2 SNRPB SLTM KPNB1 BHLHE41 ADIPOR2 PSMB1 KMO EIF3I RB1CC1 TMBIM1 LARP4 HMGB1 MZT2B IL1RN COX7A2 DNAJC21 LNPEP EIF5 DECR1 CAPZA1 FUNDC2 IMMT SUGT1 ORMDL1 ZNHIT1 RPL28 CDC5L PSMC2 RPS8 SRP14 SEC61G LDHB AURKAIP1 RPL9 GLOD4 SHTN1 GK PDCD10 SMDT1 EXOC5 COX14 NRP2 OS9 SRSF11 CDC42EP3 TAGLN2 YWHAZ RAB10 PRDX1 ARPC1B TAF10 AP3B1 CCT5 TOMM7 PSMD4 ATP5F1D FADS1 KIF5B NUFIP2 ME2 TM9SF2 MYCBP2 NDUFC2 SLC1A5 NENF DDRGK1 CENPW EIF4B NIBAN1 EMP3 EFHD2 FDFT1 RPN1 TOMM5 TENT5A NFIC CALM3 UQCRQ NDUFS7 MYH9 SRP54 MR1 RAB2A NDUFA7 GTF2B MBD4 NCKAP1L RAD21 TCIRG1 SPN TPT1 RPL10A TMSB10 RPS27A PSMB4 CD36 POLR2J3 HLA-DQA2 ARLN PA2G4 LAP3 HNRNPF RAD23B EFR3A IRF1 SRP19 ACO1 PTPN11 ADSS2 LIPA SDCBP SH3BGRL RSL24D1 MICOS13 SPINT2 AHCYL1 EIF3D DIAPH1 METTL9 DDX24 SKIC8 EIF2S2 ABCG1 REL IDH3G BCAT1 RER1 ACAT2 MT-CO3 SLC27A3 YBX1 ATP6V0C FMNL1 NSRP1 BAZ1A COLGALT1 G3BP1 PIN4 CSDE1 HADHB PHPT1 STX6 ZFP36L2 TOMM20 CGGBP1 SFT2D2 VEGFB PSMC4 SNF8 MGST3 PSMD11 ATP13A3 MTMR6 PRSS21 ANOS1 RPL36A RALA CCL23 RPL19 IL17RA NDUFA12 TMED5 PABPC1 SMIM26 AKAP13 SRPRA MRPS16 RNPEPL1 MTDH ALAS1 HNRNPK MRPS15 UBE2V1 STARD7 PSMD2 BLTP2 APOE SRSF2 YWHAE CFD RPS6KA3 STK17B FCHO2 EEF1B2 RPL32 WASHC4 DNAJC3 HLA-DRB1 PPP1CA LSP1 NCOA4 NDUFA8 ATP2A2 PCGF5 TFRC EIF3A AP3D1 NME4 FBXL5 RPS7 LILRB4 TRIR SORT1 RPL27 TUBA1C CD52 STXBP2 PSMB10 RFC1 SF3B6 OAS3 RTCB COXFA4L3 APOL4 UQCRC2 SLC25A3 NDUFAF8 PGD LARP1 ADRM1 CBL TRIM25 NAA20 UQCR11 PBDC1 POMP SOX4 MGAT1 METAP2 CMPK1 XRN2 BACC1 UBXN1 CPVL RPL23 GOLGB1 EMC7 GLDN FNDC3A ATP5MC1 HNRNPA2B1 CYC1 HINT1 ATP5MF ACBD3 COX20 BCLAF1 PTAFR TAX1BP1 CNBP CBR1 RECQL SMS GNB1 GLS RALB GPR34 TTC1 SCP2 FUOM MAP1LC3B ATP5F1C TMEM167A CLIP1 ANKRD11 RUNX1 ANP32B PPP2R3C MAN2B1 KRTCAP2 ARID4B ZNF106 CERT1 ZMAT2 CAMP CA2 HAX1 DDX6 ZNF217 MPC2 ATP5ME SAT2 CACYBP AKAP9 BIRC6 SERBP1 ATP5MK MRPS34 P4HB PHACTR2 TIMM8B TRAPPC2L NTAN1 GSTO1 TNPO1 CYP51A1 HPS1 PSMA7 CD302 NDUFS1 TNFSF13B LAMTOR2 UTP18 DRAP1 CEBPZ CD63 BTG2 SEC61B HMGN2 SQOR SEM1 CHURC1 ATM RAP1A EIF5B COPB2 PPP1R14B TUBA1A NIFK RPLP0 SON CYRIB APOC2 ANXA11 AGFG1 MICOS10 RESF1 MT-CO1 UQCRB MYD88 ARHGDIA NANS FEZ2 H2AZ1 ARL6IP4 VOPP1 FAM162A S100A4 IFNAR1 CES1 SUPT16H TRMT112 PSMB7 AHNAK HLA-E DUSP1 TM9SF3 POLE3 XRCC6 TMBIM4 TDRD3 MESD RPL6 TGFB1 CCAR1 ANXA1 CORO1B ABHD2 SLC25A6 MTHFD2 GTF2H5 VPS26A KGD4 RPL7A PHF3 DERL1 SPART CALHM6 RMDN1 JAKMIP2 HIPK2 FGFR1OP2 TIMP1 SPCS1 CCT3 TAPBP PILRA PPP2R5C METRNL PLIN2 LAIR1 RPL29 GLRX CNIH4 UBE2G2 NDUFB11 GNAI3 FCGR3A CENPX HLA-DMA LMAN1 RPL13A GPR65 NDUFB6 HSPE1 FCGRT NDUFB7 SCGB1A1 NDUFA9 DDX39B BNIP3L MRPL33 DDB1 ESF1 CFLAR GPN3 DHX36 NRIP1 ACTG1 MRPS5 FTH1 UHMK1 PPFIA1 ANKRD12 TKT MGST1 PFKL COMMD6 ENPP4 FYTTD1 CAPZB MRPL51 AZIN1 CCPG1 SNX1 NR3C1 SET MDFIC C14orf119 EIF4E2 RNF130 SLK RAB21 CPE EPB41L3 ACTR3 VPS35 COMMD1 PTPN2 SELENOS CUL2 UQCRC1 PPIB RPL27A RPS13 XIAP UBE2D2 LYSET RPL13 DYNC1H1 SRSF7 CHMP3 ZFYVE16 ATP6V1D ATP2B1 ZEB2 RPS14 SERINC3 UBC LPP MYL6 PSMB5 STUB1 HCFC1R1 SUCLG1 CCDC59 TCF25 HDDC2 TMA7 EPRS1 RPS6 ACSL4 UBE2I TMEM176A NCOR1 DENND1B SH3GLB1 SCAF11 CCDC85B CCDC25 PTPN6 KMT2E AKR1C3 STX4 EZR NDUFS4 SRGN FDX1 NIPSNAP2 LAMTOR5 IPO7 DHRS4 NDUFA11 ZNF24 RTN4 RPL26 MAP2K2 TMEM258 BRK1 RWDD1 SSR3 CWC15 PSMA2 ZC3H13 TXNL4A ATP5IF1 IK LYRM2 RPS27 GOLIM4 EIF4A3 KCTD12 EML4 HSP90AB1 GLRX2 BLOC1S6 CYBA SF3B2 CHCHD10 NDUFB3 SERPINB1 ACSL3 SARAF MSRB2 TGM2 DARS1 HNRNPU ACOT9 COX6A1 DDT HAVCR2 REX1BD XPO1 GLIPR1 TMC6 KCTD20 TMX4 PNPLA6 ILF2 PDIA6 ATRX SNX10 TBL1XR1 COTL1 ATP6V0D1 NPM1 PKM EIF4EBP2 AP1S2 MSR1 EDEM1 PSMD1 MYO5A G3BP2 CLEC4E ARFGAP3 MEA1 HNRNPA3 STAT1 IFITM3 NPC2 RDX GNPTAB UBXN4 CISD3 CKLF FAM107B FCER1G ATP6V1B2 IFI27 ACAA1 EIF3F RPS20 KIAA0930 CEBPB ABCA1 MRPS7 SUB1 ATRAID MVP DNMT1 USO1 BCL2A1 EIF1AY EEF1D HNRNPA1 SRP72 UTRN MKNK1 NDUFB10 TUFM PCBD1 EIF2A TOMM6 ATP5PO ALDH1A1 MRPS24 MLEC SMAP1 RNMT EID1 ISCU ANXA4 BACH1 DCP2 BLVRB TIPRL NDUFC1 RMDN3 ADH5 DEGS1 YWHAB TRAM1 SELENOH COX5B KYNU USP14 FUS CHD9 RBP4 HEBP2 SUZ12 PIK3R1 TMEM70 RPS24 ECH1 IFI16 ELF1 QKI RIF1 TSPAN4 CSNK2B SEPTIN2 C19orf53 MFSD1 DMXL2 UCP2 RAB31 ALDH2 IFIT2 PHB1 BNIP2 PYURF PTGES3 NRBF2 GM2A SNX6 TGFBR2 PPIG MRPS10 RNH1 RHOQ MRC1 SMIM19 RAD23A DDX21 RALBP1 NPTN SGK1 CTNNA1 CD40 S100A9 THOC2 CANX BRD7 GPX3 IL18 HSPB1 PDCD6IP ATP6V1G1 DCXR DCAF7 IQSEC1 RPLP2 RBPJ COX4I1 PFDN2 AIF1 PSMC1 RPL36AL KTN1 COX17 DDX3Y IL2RG HLA-DMB SRSF5 RTRAF ANP32A REEP3 SELENOF ERAP1 PAPOLA PPIP5K2 LYST RAP1B SSBP1 PSMD6 SPOCD1 MRPS21 SLF2 NME2 CD163 PSMB9 BRI3 HECTD1 HLA-DRA FIG4 TMEM160 HSPA5 KLF6 AGRP PRRC2C ACTR2 LY86 HSPH1 TRAPPC5 LASP1 CYP27A1 RRAGD RPL39 LSM14A DDX18 ERP44 FNIP2 PSMB6 RPL7L1 TCEA1 NDUFB5 MAML2 PLEKHO1 TGOLN2 COPS9 SERINC1 ACADVL SLCO2B1 PGP GBP5 PLEKHO2 RNF181 PSMA6 NBN PRPF8 TMEM176B SLIRP CD46 TXNDC17 MRPL13 GDI2 RRBP1 CIRSR RPS21 TCEAL4 PDCD6 DUSP3 GRB2 RPL23A POLR2L LPIN2 POLR2G HSPA4 CIAO2B SPI1 EMC3 PRDX3 C8B CAP1 WARS1 CD9 C1QC SRSF3 RPS3 SAMM50 RPL18 HDAC2 SDHB RAP2B UQCR10 RPL22 GGCT CORO1C TUBB C5AR1 PDLIM5 IER3IP1 PPCS H3-3B CRIP1 SLC25A24 CCT6A NRP1 CDC50A H4C3 VTI1B DHX9 RPL14 CNDP2 CD14 EDF1 UGP2 RPA3 RGS1 FAM204A LUC7L3 LYN FBXO9 IFI30 TNRC6B PSMC5 TPR COX7B CSF1 TMEM33 C6orf62 PYGL LDHA FLNA GGNBP2 NUB1 EIF3K RPS27L TNFAIP8 PSMD8 CSF2RB GBP1 AGPAT3 NDUFA6 ELOC DUSP23 PSMD7 SNRPD1 SPCS3 TMEM126B AOC3 EDEM2 ROMO1 ATP5PD ATP6V1A OCIAD1 RNASEK FTL MAP4 HDLBP LRPAP1 MOB3B VPS29 C1orf122 DEFB1 PPT1 LGALS1 RAB8B GPX4 EIF4G2 DNAJC8 BOLA3 WLS TRIP12 NOL7 MPHOSPH10 RPL36 RPS9 DCAF5 RCOR1 TCP1 UFM1 PCBP1 CHCHD7 CD82 SNRPD2 ATP6AP2 SMIM15 CEP170 FABP5 NHP2 NDFIP1 UBE2L3 LGMN RPLP1 S100A6 ACTB RPS16 PLAAT3 CLTC GMFG PRDX4 KRR1 HIGD2A ANAPC11 LYZ BPNT2 SIRPB1 LSM7 COPE MRPL20 RPL17 RAC1 NDUFS6 PPP2R5A TMF1 LTAP1 RPS11 ANKHD1 TRMT10C TWF2 EIF4A1 TMEM126A TBCB MT-ND4L H1-4 MIA3 PIGS ANXA7 HEXB AGPS HLA-DQA1 ATP6V1F FAM120A ST14 ITIH5 SEC11C ACOX1 HNMT SELENOW TXNRD1 POLR2A SCD HSP90B1 TPI1 HADHA EEF1A1 SNRPG SBNO1 NAMPT ARID4A UGCG TRIP11 GUK1 CTSB PLXDC2 UBE3A PAPSS1 BID MSMO1 LRMDA NDUFB1 POLR2I PCNA ZC3H15 HSPA1A C1D ELOB LMNA HNRNPC NRDC NDUFA2 LHFPL2 PPP4R3B FBP1 LIMA1 CCT4 FAU EHD4 RPS28 SERPING1 PRP4K ROCK1 SEC11A ARPC1A SNRPF FABP4 COLEC12 RNF13 ITGA4 CIITA SEPTIN7 UBE2Q2 GCC2 TXNL1 FPR3 VDAC1 NAGK NDUFS3 NDUFA5 EIF4G1 ITSN2 MTIF3 PFN1 SERF2 ACAA2 KPNA4 IBTK LITAF NIT2 SH3KBP1 MPC1 RETREG1 ETHE1 CSTA FAM174C SERPINB6 GSN SEPHS2 LEPROT RASSF4 ALCAM DICER1 HK1 CALM1 ITGB2 IFNGR1 WIPF1 CCT7 KHDRBS1 PRKAR1A COPB1 TUBB6 VPS13C HIF1A NSD1 CTSZ RPS4Y1 COMT CLIC4 RPL21 ITPRIPL2 MRPL11 LARP7 TLN1 PSMB8 PRCP POLR2J RBIS TMEM59 TMEM165 CD53 FN1 SETX VPS4B S100A11 SUMF2 RPS17 CYTH1 MT-ND1 IGF2R PHIP CCNI SPAG9 COX6B1 CYBB BZW1 GRINA LY96 SELENOT ADAM9 PSME2 HCLS1 ZYX CAPG GGA2 MMP24OS C18orf32 SLU7 NOP10 UXT SFPQ PTPN1 TYROBP FKBP3 OPTN ATP5F1E UFL1 RBM3 HNRNPAB GPRIN3 OSTC ATP5MJ RPS19 GTF3C6 B3GNT2 TMEM50A USP22 CTSA ASPH PRKDC MME PIK3AP1 M6PR TRIM14 NDUFA13 PPP1R7 FNDC3B CCT2 TRIM44 PTPN12 NMB GLG1 FIS1 DOCK11 HMGN1 YWHAQ ERGIC1 AMIGO2 IFITM2 UQCRFS1 UBA52 KDM5A PSMB2 APRT EIF3M UBE2D3 APLP2 MYL12B CAMTA1 SNX9 COX7C CAPRIN1 HIPK3 FYB1 GNB4 YY1 HACD3 GAPDH ERLEC1 ZFAND5 PET100 LRRC58 SDAD1 XRCC5 NUCLEOLIN APPL1 PTPRC PHLDA3 OGFRL1 HLA-DRB5 TMED7 ACTN1 PRELID1 SDF2L1 RTF1 APIP ITGB1 STK4 EIF1 RPL7 TPM3 CHMP2B GABARAP TMEM14B APOC1 GNAS LAMTOR4 ACP1 HSD17B4 ANAPC5 CD59 C11orf58 DEMA1 RPS19BP1 DAB2 TIMP2 SBDS CYSTM1 ITPR2 TERF2IP RPL30 MAFB PFDN5 SEC31A THRAP3 HNRNPD S100P TFAM SF3B1 MCFD2 COPA MRPL32 PABPC4 NDUFB2 RPS3A CREG1 GNS ARL8B PAFAH1B1 CD68 VPS36 CD58 SIRPA PIM1 FOLR3 CST3 ACVRL1 MRPS28 LAMP1 FGL2 OGA CD99 EIF3H RBMS1 OST4 NDUFA3 FERMT3 RPS15A RPL8 MORF4L1 MT-ATP6 MFSD12 FAM89A DEK SQSTM1 PLEK MYOF ATP5PB PPDPF TREM2 GSTP1 AHR NICOL1 MTLN SSB COA6 PPP1R12A RAPGEF1 SSR4 DDX46 S100A8 PTMA CTSL LIMS1 CUL3 PSMD12 RPL41 RACK1 FUCA2 VIM CTBS DNAJA1 TRPV2 PAK2 SHOC2 MOB1A STX7 TUBB4B SNX2 NUCB2 TMEM256 WBP2 CHCHD1 LAPTM5 GNG5 ACSL1 RPL35 PSMA1 ARHGDIB MT2A GADD45GIP1 LSM3 TMEM219 SEL1L PLBD1 BCAP31 ARF1 FAM50A CCDC47 RBM8A AKR1A1 CLTA CXCL3 WNK1 ATP5MG EIF4H DBI PLD3 SH3BGRL3 AFF4 TMEM208 CD2BP2 ARHGEF28 PRNP VPS28 RB1 HPGD NOP58 ATP5F1B NAA50 SOAT1 LACTB CAPN2 CHMP2A RPL4 DRAM1 RPL10 NUCKS1 SLC8A1 SLC15A3 GBP3 NDUFA1 H3-3A EFCAB14 NFE2L2 SLC3A2 PBRM1 BOD1L1 HLA-DPB1 USP8 PNRC2 UBL5 CSTB RSF1 RHOA DSE PIGP TGFBI CDV3 PRDX6 PEA15 UQCRH FCGR1A LRRFIP1 MPHOSPH8 RPN2 MT-ND4 LGALS3 CEP350 IQGAP1 GPCPD1 FAM177A1 SAP18 RPS26 ATP5MC2 LILRB1 IFI6 RPS2 DYNC1LI1 DPM3 RSRC2 FCGR2A SOD1 THBS1 PARK7 MCL1 RPL37A FAR2 CFL1 LSM8 SYNCRIP NME1 TBC1D1 NDUFV2 PSAP IGFBP2 RPL15 PDCD5 PECAM1 C1QBP ZBTB7A ETFA ZFP91 AAK1 MS4A6A PSMA3 SEC62 CLIC1 HSP90AA1 KIAA1143 MRPL27 PPIA VCP HSBP1 NDUFB9 ZRANB2 SSR1 RPS18 DNTTIP2 SOD2 SMARCE1 RPS6KA1 EIF2AK2 ZNF706 COX8A CLINT1 RBM25 C2 LMAN2 FDPS LTA4H PLEKHB2 VAMP2 LMO2 HLA-B RPL34 SCCPDH HUWE1 CMTM6 EEA1 CTR9 GRK3 PRDX2 PARP14 CPM MYDGF PTBP3 RANBP2 PGLS CD74 TACC1 CCSAP IGSF6 RPL37 BLVRA CD83 EEF2 PSME1 FXYD5 RIOK3 AQP9 C1orf162 TAF7 HLA-DOA PLTP CAST CALR SRRM1 APBB1IP MDH2 CSNK1A1 S100A13 RNASET2 NDUFB4 CD84 GNG10 ERH ATF4 PTPRE ID2 RPL35A FUCA1 TPM4 ATP6V0A1 REEP5 HOOK3 PARL IARS2 HSPA9 AP2S1 BUD31 CTSH NUDT3 PLXND1 TMOD3 SEPTIN11 ZMIZ1 CCT8 TAOK1 PRXL2A GOLGA4 BBLN RRAGC JAK1 NACA SPPL2A SRSF10 VDAC2 ATP5F1A LST1 NDUFS2 RBM39 ARL6IP1 GABARAPL2 CD86 NFKB1 RPL38 UPP1 PRPF40A RAB7A ETF1 GSPT1 JMJD1C NAA38 PHF20L1 MDH1 ZNF207 TOP1 CCDC88A PCM1 CD47 TXN PCMT1 MCOLN1
Column: LSA-2022-01458_TableS6.xls-Table_S6_DEGs_of_all_cells_betw-Unnamed_0; LSA-2022-01458_TableS6.xls-Table_S6_DEGs_of_all_cells_betw-gene

Paper: PMC9275597 (part 2 of 2)
